Paper: PMC11074109
Source: Rummagene, which extracts columns of genes from supplementary tables. Genes are given as human symbols even where the study used another organism, and not in the table's order.

Column: 41598_2024_60864_MOESM1_ESM.docx-1-Table_S2_Adjusted_differential_expression_analysis_limma_results_for_mepolizumab_response_1; 41598_2024_60864_MOESM1_ESM.docx-3-Table_S4_Adjusted_differential_expression_analysis_limma_results_for_omalizumab_response_1
Genes (17): IL22 CCL1 IL17C IL17A IL4 IL5 IL6 IL17D CCL17 IL13 IL17B IL17F TSLP IL10 CXCL10 IL9 TNF

Column: 41598_2024_60864_MOESM1_ESM.docx-1-Table_S2_Adjusted_differential_expression_analysis_limma_results_for_mepolizumab_response_2; 41598_2024_60864_MOESM1_ESM.docx-3-Table_S4_Adjusted_differential_expression_analysis_limma_results_for_omalizumab_response_2
Genes (25): IL17A IL10 IL1A IL13 TSLP IL17F IL17B CCL1 IL9 IL4 IL5 IL25 CXCL8 TNF IL6 IL17D CXCL1 IFNG IL1B CCL22 IL21 CCL17 CXCL10 IL17C IL22
